Paper: PMC12226122
Source: Rummagene, which extracts columns of genes from supplementary tables. Genes are given as human symbols even where the study used another organism, and not in the table's order.

Column: main.nxml-Table_1-SNV
Genes (17): ASPG, DLST, GCDH, GLIS3, GNPTAB, HOGA1, KLKB1, LDHC, PPDPFL, PRMT7, SLC16A3, SLC25A29, SLC38A4, SLC7A2, SLC7A6, SPRYD4, TBL2

Column: mmc1.docx-2-Gene_names
Genes (294): AAMP, AARS2, ABCF2, ACAA2, ACO2, ACOT7, ACSL1, ACSL4, ACTBL2, ACTR1A, ACTR2, AGL, AHSA1, AIMP1, AIMP2, AKAP8L, ALB, ALDH1B1, ALDH2, ALDH6A1, ANP32E, APRT, ARF1, ARF6, ARIH2, ARL1, ARMCX3, ARPC1B, ASPH, ATP1A1, ATP2A2, ATXN10, BSG, CAMK2D, CAMK2G, CAPN2, CASP7, CCDC47, CCT2, CFL1, CHORDC1, CIAO2B, CLIC4, CNP, COMT, COPB2, COPE, COPG1, COPS3, COPS4, COQ8A, COXFA4, CPNE1, CPSF1, CPSF2, CPT1A, CSTF1, CTBP1, CTPS2, CUL4B, CYRIB, DARS2, DBN1, DDX19A, DDX46, DIS3, DLD, DNAJC7, DNMT1, DPYSL2, DYNC1H1, DYNC1I2, EDC3, EEF1D, EEF1E1, EFTUD2, EIF1AX, EIF2A, EIF2S1, EIF4A1, EIF4G2, EIF5, EIF5A, ELP1, EMD, ETFA, ETFB, FAF2, FANCI, FARSA, FHL1, FKBP5, FSCN1, FXR1, GANAB, GCN1, GFPT1, GLS, GMFB, GMPPB, GNE, GRHPR, GSTO1, GTF3C4, GYS1, H3-3B, HACL2, HADHB, HAX1, HECTD1, HELLS, HK2, HNRNPD, HSD17B12, HSD17B4, HSDL2, HSPA4, HSPB1, HSPH1, HTATSF1, IARS2, IDH3A, IDH3B, IDH3G, IDI1, IPO4, IPO7, IRF2BP1, ITPA, IVNS1ABP, KPNA2, LAP3, LIMD1, LONP1, LUC7L3, LYPLA2, MAP2K2, MAPRE2, MATR3, MCM2, MCTS1, MMS19, MPST, MSH2, MSH6, MTHFD1L, MYO1B, NAA15, NAP1L1, NARS2, NCAPD2, NMD3, NPLOC4, NPM3, NUBP1, NUBP2, NUP160, NUP205, NUP93, OGFOD1, PAPSS1, PARK7, PC, PCBP2, PCK2, PDCD2L, PDCD6IP, PDHB, PDLIM5, PELO, PFKL, PHGDH, PLAA, POLD1, POLD2, POLR1C, PPID, PPM1F, PPP1CA, PPP1CB, PPP1CC, PPP2CB, PPP2R1A, PPP2R1B, PRKAR2A, PRMT3, PRPS1, PRPSAP1, PRPSAP2, PSMA3, PSMA4, PSMC3, PSMC4, PSMC5, PSMD11, PSMD13, PSMD3, PSMD7, PYCR2, PYCR3, PYGB, PYGL, RACK1, RANBP1, RANBP2, RANGAP1, RBBP4, RBBP7, RBM39, RBM4, RBX1, RCC1, RCN2, RECQL, RFC2, RFC3, RNPEP, RPA2, RPE, RPL27A, RPL28, RPL3, RPL38, RPL8, RPLP0, RPS11, RPS17, RPS3, RTCA, RUVBL2, SAE1, SBDS, SDHA, SEC13, SEC24C, SHMT1, SKIC8, SLC25A3, SMC2, SMC4, SMS, SNX27, SORD, SPTLC1, SRP19, SRP54, SRP68, SRPRB, SRRT, SSR4, STIP1, STOML2, SUCLG2, SUGT1, TACO1, TARS2, TEK, THUMPD1, TIA1, TIAL1, TIMM50, TLE3, TRAFD1, TRIP13, TRMT1, TRMT1L, TUBA1C, TUBA4A, TUBA8, TUBAL3, TUBB1, TUBB2A, TUBB3, TUBB4A, TUBB6, TUBG1, UBR7, UCK2, UGDH, UMPS, UNC45A, UPF1, UQCRC2, UROD, USO1, USP5, USP9X, VARS1, VPS18, VPS26A, WARS1, XPO1, XPOT, ZNF580

Column: mmc1.docx-3-Gene_names
Genes (212): ACBD5, ADAM7, ADPRHL1, AFM, AGGF1, AHNAK, AKAP3, ALDH1A1, ANKRD62, AP3B1, APC, APPL2, ARHGAP35, ARHGEF10L, ASPM, ASRGL1, AVPR1A, BAZ1B, BAZ2B, BOLL, BPTF, BRINP3, C14orf93, C4orf36, C6orf132, CABYR, CCDC170, CCDC171, CCDC178, CCDC18, CCDC186, CCNB3, CCT3, CDC42BPA, CDC42BPG, CDHR1, CENPF, CEP162, CFAP92, CNTRL, COIL, COPS2, CSF3R, CXCL9, DBR1, DGKD, DMD, DNAH3, DNAL4, DST, DTHD1, DYNC1I1, EAF2, EEF1A1, EGFL6, EIF2S2, EIF4G3, EML6, ENTPD1, EP400, ESF1, EXOC6B, FAM120AOS, FASN, FBF1, FER1L6, FNBP4, FSIP2, GABRR3, GALNT3, GCKR, GJA1, GPATCH11, GPCPD1, GRIA3, GRK1, HADHA, HINT3, HMGCS2, ICA1L, IFI16, IFIH1, IFT56, IGF2BP1, IL1RAPL1, ITPR2, JAK1, KDM4B, KDM5B, KIDINS220, KIF27, KLC1, LGALS9B, LIG3, LMNB2, LPIN1, LRRC34, LRRC7, MACROH2A1, MAP2K4, MAP3K19, MID2, MKI67, MLLT1, MOK, MRPL2, MTCL2, MYH2, MYOM3, NCAPG, NCKAP5, NEK1, NLRP3, NOL10, NRXN2, NSD1, NUFIP1, NUMA1, NUSAP1, OR1I1, OR4A47, OR5T3, PACRG, PAM, PARP1, PDS5B, PEAK1, PHF8, PHIP, PIP, PLEKHG5, PRP4K, PRPF38B, PRX, PSME3IP1, PXDNL, RAD50, RAD54L, RGS18, RIF1, RNF32, ROCK2, RPS6KA4, SAFB2, SAMD9L, SASH3, SCD5, SCN3A, SEC63, SETD3, SETD5, SFRP1, SGK3, SH3BGRL2, SH3GL1, SH3RF1, SH3YL1, SKIC3, SLC4A1AP, SLC4A8, SLC5A3, SLCO1A2, SLFN5, SMG5, SNPH, SPAG7, SPARCL1, SPATA4, SPECC1L, SPO11, SRCAP, SRSF10, SSX5, STAMBP, STMN2, STX3, STXBP2, SV2A, SYMPK, SYNE2, TAF9, TEK, TMC1, TOMM5, TPM1, TPP2, TRDN, TTC31, TTC4, TTF2, TTN, UBAP1, UBR4, UNC13B, UNC13D, USP1, USP37, VCAN, WDR19, WDR46, WDR87, WNT16, ZHX3, ZIK1, ZNF134, ZNF318, ZNF420, ZNF429, ZNF462, ZNF518A, ZNF577, ZRANB3
